Paper: PMC12500894
Gene lists read by software from the paper's tables and supplementary files (Rummagene). Names were converted to human gene symbols, whatever the organism studied; row order is not kept.

Column: 41467_2025_64508_MOESM4_ESM.xlsx-7C-Unnamed_0
Genes (6): OAS1, IFNA1, IL6, IFIH1, RIGI, CXCL10
